Paper: PMC7400592
Gene lists read by software from the paper's tables and supplementary files (Rummagene). Names were converted to human gene symbols, whatever the organism studied; row order is not kept.

Column: 41698_2020_127_MOESM2_ESM.xlsx-Sheet1-Unnamed_3
Caption: the small cell-transformed tumor. There was insufficient tumor tissue from the initial diagnostic specimen (T**1**)  Supplementary Data File 1
Genes (169): ABCC12, ABHD12, ACSM2B, ADA2, AEBP2, AFG2A, ALG9, ANO4, ATG4D, BHLHE41, BLZF1, BRPF3, CA1, CAPNS1, CBFB, CCDC148, CD1A, CHD3, CLIC5, CNTNAP4, COL22A1, COL6A2, CPB1, CPVL, CRACDL, CRYZL1, CSMD2, CTRB1, CYP4A22, DNAH10, DNASE1L3, DOCK2, DST, EIF4G2, EMC2, ENPP2, EPHA2, EPYC, ERN1, ERO1B, EXOC7, FAM20A, FARP1, FASTKD1, FBN3, FCER1G, FGF12, FLT3, FPGT-TNNI3K, FUT1, GALNT16, GAS6, GDNF, GPHN, GRIK3, GRIK4, HNRNPH1, HNRNPK, HYDIN, IAPP, ILK, ITGA6, ITGA9, KCND3, KCNK15, KDR, KLHDC7A, LAMA4, LDHC, LRRC42, LUZP1, MAP1A, MASP1, MAZ, MDN1, MFAP4, MFSD11, MITF, MMP2, MND1, MPO, MPV17L, MSH6, MTMR14, MTREX, MUC16, MXI1, MYO15B, NEFL, NID1, NMNAT3, NOL7, NUP85, OR5B3, OSBPL8, PACRG, PALLD, PCDH10, PCDH17, PHC2, PIK3CG, PIWIL1, PKHD1, POLDIP2, PPIL4, PRPSAP2, PRSS16, PSG1, PSG8, PTN, PTPN13, PUM1, RASGEF1C, RB1, RBM25, RPS6KA5, RRBP1, RYR1, SEMA3C, SEMA3D, SEMA6D, SEPSECS, SFMBT2, SIRT1, SLA, SLC15A3, SLC25A13, SLC6A19, SLCO6A1, SPHKAP, SPSB2, STAB2, STMN3, STRN, SV2C, TACC2, TAF1L, TASOR, TBC1D2B, TBC1D4, TCHP, TECRL, THEM4, TMEM175, TMUB2, TNFAIP1, TNNT3, TP53, TRAF3, TSHZ1, TSPAN15, TTC21A, TTI2, TTLL3, TTN, UBALD1, UBAP2, USH2A, USP7, WASL, WDR74, WDR86, WWOX, ZNF181, ZNF260, ZNF263, ZNF765, ZNF814, ZP2
